Paper: PMC6337327
Source: Rummagene, which extracts columns of genes from supplementary tables. Genes are given as human symbols even where the study used another organism, and not in the table's order.

Column: ijms-20-00191.nxml--Protein
Caption: U251 and LN428 cells without (N/Exo) and with resveratrol treatment (Res/Exo) are shown in **Table 1**  Representative proteins in exosomes and their quantitative changes by resveratrol in U251 and LN428 cellsLN428N/LN428RKRT18H2AXLTFC3RAP1BACTBGNASGNAI3TRAP1HSP90AB2P
Genes (9): TRAP1, KRT18, C3, LTF, GNAI3, ACTB, RAP1B, H2AX, GNAS
